Paper: PMC10802164
Source: Rummagene, which extracts columns of genes from supplementary tables. Genes are given as human symbols even where the study used another organism, and not in the table's order.

Column: Table9.XLSX-Table_S9-Unnamed_2
Genes (23): BACH1, CCDC8, CDKN2C, DNAJC9, HIPK4, HMGA1, LIN37, PADI4, PCBP4, PDCD5, PPP1R13L, RRAD, S100A6, SCAF8, SCO2, SDF4, SIK1, SOX4, TNFRSF10D, TP53INP1, TP53RK, USP11, ZBTB17

Column: Table6.XLSX-Table_S6-Unnamed_2
Genes (27): ANG, BACH1, BCL2A1, CDKN2C, CSNK1G3, FBXO11, FUBP1, GADD45G, H1-5, HMGA1, HMGA2, IFI16, JMJD6, KLF5, L3MBTL1, LIN52, MAGEA2, MIF, PADI4, POLM, POU4F1, RFFL, SDF4, SESN3, TNFRSF10C, TP53INP1, USP42

Column: Table5.XLSX-Table_S5-Table_S5_-_86_genes_differentially_mutated_in_TCGA_glioblastoma_subgroup_4; Table5.XLSX-Table_S5-Unnamed_2; Table5.XLSX-Table_S5-Unnamed_3
Genes (86): ADAT2, ANG, ATF3, BACH1, BBC3, BCL2A1, BCL2L2, BIK, BMX, CCDC8, CCNG2, CCNI, CCNO, CDKN2B, CDKN2C, CDKN2D, CRADD, CSNK1G3, DNAJC9, DNTT, EPOP, FBXO11, FUBP1, GADD45G, H1-3, H1-5, HIC1, HIPK3, HIPK4, HMGA1, HMGA2, IFI16, JMJD6, KLF5, L3MBTL1, LCOR, LIN37, LIN52, MAGEA2, MAPKAPK5, MARCHF2, MIF, NR2C2, NR2E1, NUPR1, PADI4, PATZ1, PCBP4, PDCD5, PIDD1, PMAIP1, POLM, POU4F1, PPP1R13B, PPP1R13L, PRDM1, PSMC3IP, RFFL, RHNO1, RRAD, S100A6, SCAF1, SCAF8, SCO2, SDF4, SESN3, SIK1, SIVA1, SMN1, SOX4, STEAP3, TICRR, TNFRSF10C, TNFRSF10D, TOP1MT, TP53INP1, TP53RK, UBN1, USP11, USP42, VENTX, VRK1, WDR73, ZBTB17, ZNF385A, ZNF420

Column: Table8.XLSX-Table_S8-Unnamed_6; Table8.XLSX-Table_S8-Unnamed_7
Genes (905): AAK1, ABCA13, ABCA4, ABCA6, ABCA7, ABCB4, ABCC4, ABCC9, ABCG5, ABI3BP, ABLIM2, ACAD10, ACAN, ACBD7, ACHE, ACOT11, ACSS3, ADA2, ADAD2, ADAM21, ADAM28, ADAMTS15, ADAMTS17, ADAMTS19, ADAMTSL3, ADAR, ADARB2, ADGRV1, AFF1, AGAP1, AGO3, AGRN, AGXT, AHCTF1, AIDA, AIFM2, AIM2, AJAP1, AKT1S1, ALB, ALDH1A3, ALG6, ALPK1, ALS2, ALS2CL, ANK1, ANK2, ANKEF1, ANKRD17, ANKRD18B, ANKRD28, ANKRD30A, ANKRD30B, ANKRD40, ANKS4B, AP3S2, APC2, APH1B, APOA5, APOL1, APOL2, ARFGEF1, ARHGAP12, ARHGAP20, ARHGAP21, ARHGAP25, ARHGEF2, ARHGEF38, ARSI, ASAP2, ASH1L, ATM, ATN1, ATOSB, ATP23, ATP5PF, ATP6V0A4, ATP8A1, ATP8B4, ATXN1, ATXN2, B3GALNT2, B3GNT8, BANK1, BASP1, BCAR1, BCHE, BCL2L13, BCL6B, BCL9L, BCOR, BEST3, BEX3, BIRC6, BLOC1S6, BOD1L1, BOK, BRAP, BRD1, BRINP3, BRSK2, BST1, BUD13, BZW2, C14orf180, C16orf86, C16orf89, C16orf95, C1RL, C1orf141, C4A, C4orf54, C6orf132, CACNA1D, CACNA1F, CACNB2, CACTIN, CALCRL, CALN1, CAMSAP1, CAMSAP2, CAPZA1, CASD1, CASP10, CBLN4, CBX8, CC2D1B, CCDC166, CCDC177, CCDC82, CCDC88A, CCDC93, CCER1, CCN3, CD163, CD163L1, CD1D, CD248, CD276, CD4, CD58, CD86, CD93, CDH18, CDK15, CDKN2AIP, CELSR1, CEP104, CEP290, CEP76, CERT1, CFAP263, CFAP61, CFH, CFHR3, CGN, CHAMP1, CHD2, CHD5, CHD7, CHD8, CHL1, CHPF2, CHRNA4, CHRNB4, CHSY1, CIBAR2, CKLF, CLDN15, CLEC1A, CLIC5, CLIP3, CLRN1, CLXN, CNIH3, CNKSR2, CNNM3, CNNM4, CNP, COL14A1, COL1A2, COL3A1, COL6A5, COLEC10, COPS7A, CPLANE1, CPNE1, CPNE5, CPS1, CRIM1, CRIP1, CRYGB, CRYGS, CRYZ, CSGALNACT1, CSRNP2, CTCF, CTR9, CTU1, CUBN, CXXC5, CYLD, CYP26B1, CYP2A7, CYP2J2, CYP4A11, CYP4F11, DACT1, DACT3, DAOA, DCAF4L1, DDX24, DDX31, DDX56, DDX60, DGKB, DGKZ, DHX38, DIAPH1, DIAPH2, DIDO1, DLG3, DMRTC2, DMXL2, DNAH10, DNAH11, DNAH17, DNAH5, DNAH9, DNAJB6, DNM3, DNMT1, DNMT3A, DNMT3B, DOCK10, DOCK5, DOCK8, DPP3, DPPA3, DPYSL2, DRAM2, DSCAML1, DSP, DTL, DTNA, DUOX1, DUS3L, DUSP22, DYNC1I1, DYNC1I2, DYNC2H1, DYRK2, E2F3, E2F5, ECHDC2, EFHB, EFNA5, EGFR, EIF2AK4, EIF3B, EIF4G1, ELAPOR2, EMC4, EMILIN2, EN1, ENGASE, ENPP2, EP300, EP400, EPAS1, EPB42, EPHA4, EPHA8, EPS8L2, ERCC1, ERG, ERICH4, ERMP1, ESM1, ESRRA, ETV4, ETV6, EVI2B, EXOC6, EXOC6B, EYA4, F11, F5, FAAP100, FAM117B, FAM120A, FAM161B, FAM167A, FAM177A1, FAN1, FAT2, FBLN7, FBN3, FBP1, FBXL14, FBXO9, FBXW10, FBXW5, FER1L5, FER1L6, FFAR2, FGF10, FGF23, FHIP1A, FIRRM, FLNC, FMN2, FOS, FOXJ2, FOXP2, FREM2, FRMD4A, FSIP2, FUBP1, FUT1, FXN, G3BP2, G6PD, GABRA2, GALNT10, GALNT17, GALNTL6, GARIN1A, GART, GBA3, GBP2, GBX1, GGN, GID8, GJD2, GLB1, GLE1, GLI3, GNAS, GNL1, GNPTG, GOLGA2, GPATCH1, GPLD1, GPR25, GPX2, GRIA3, GRIP1, GTF3C2, GZMA, H4C4, HACL2, HASPIN, HDAC9, HDGFL2, HEATR5B, HEPACAM, HHIPL2, HMGCR, HMGN1, HOOK3, HOXD3, HTR5A, HUWE1, IARS1, IFNGR1, IFT54, IFT70A, IL17RB, IL6, ILRUN, INSIG2, IPO7, IRGC, IRS2, IRX2, ITCH, ITGA4, ITGB2, ITSN2, IZUMO1R, JAML, JPH2, KAT8, KCNA1, KCND2, KCNH8, KCNK5, KCNQ3, KCNS3, KCTD15, KCTD20, KEAP1, KEL, KIAA2012, KICS2, KIF11, KIFAP3, KLHDC10, KLK5, KLRF1, KMT2A, KMT2D, KPNA5, KPRP, KRI1, KRT85, KRTAP13-4, KTN1, L1CAM, L3MBTL1, LAMA5, LAMB4, LAMP2, LARGE1, LARS1, LARS2, LBR, LCOR, LDLRAP1, LIM2, LIMD1, LINGO3, LIPM, LMAN1, LMBR1, LMLN, LMO7, LMOD2, LONP2, LPGAT1, LRBA, LRFN3, LRFN4, LRIG3, LRIT2, LRP1, LRP1B, LRP2, LRP5, LRP8, LRRC2, LRRC3B, LRRC41, LRRC7, LRTM3, LTBP2, LY75, LY9, LYN, MACROD2, MAF, MAGEA3, MAGEB17, MAN2A1, MAP2K2, MAP3K19, MAP3K20, MAP3K3, MAP7, MAPK8IP2, MBD5, MCCC2, MCHR2, MCM8, MDH1B, MED1, MED12, MED20, MEGF8, MEP1A, METTL2B, MEX3B, MFSD11, MGA, MGAT5B, MICAL1, MICAL3, MICALL2, MIDN, MMP25, MMP7, MMUT, MORN1, MOV10L1, MRS2, MS4A1, MS4A15, MSR1, MTIF2, MTO1, MUC12, MUC16, MUC6, MYBL2, MYCBPAP, MYH3, MYLK3, MYO19, MYO1F, MYO5A, MYOF, NAIP, NARS2, NBEAL1, NCOA3, NCOA5, NDUFA9, NEFM, NEURL1, NEURL1B, NF1, NFATC1, NKX2-4, NNMT, NOM1, NOS1, NOTCH4, NPHP4, NPM1, NRDE2, NRP2, NRTN, NRXN2, NRXN3, NSL1, NSMF, NTN5, NUBP2, NUDCD3, NUP98, NXPH4, NYAP2, OBSCN, OGFRL1, OLIG3, OR10G8, OR10S1, OR13C4, OR1E1, OR2T3, OR4E2, OR51A4, OR5AC2, OR6F1, OR6K2, OR6V1, OS9, PABIR3, PAFAH1B2, PAK1, PAK4, PALM, PALM3, PAOX, PARD6B, PARP1, PARP6, PAX3, PC, PCSK1N, PDIA4, PDXDC1, PEAK1, PEG3, PGBD4, PHF23, PHF8, PHLDB2, PHLPP2, PHOSPHO1, PIEZO2, PIK3C2G, PIK3CA, PIK3CG, PKD1L1, PKD1L2, PKD2L1, PKP3, PLA2G7, PLAG1, PLCG2, PLCZ1, PLD2, PLEKHA8, PMEPA1, POLN, POLR1F, POLR2B, POM121L12, POT1, POU2F1, POU3F2, PPA2, PPAN, PPARA, PPFIA3, PPM1A, PPM1G, PPP1R11, PPP1R26, PPP2R3A, PRAMEF17, PRDM11, PREP, PRIM1, PRKCE, PRKCI, PRKD2, PRPF8, PRR23B, PRRC2A, PRUNE2, PSG1, PSMD3, PTBP3, PTEN, PTHLH, PTPN1, PTPRC, PTPRS, PTPRZ1, PXDN, QKI, RAB40C, RAC2, RAG2, RANBP2, RAPGEF6, RAPGEFL1, RASA1, RASA4B, RASGEF1A, RASGRF2, RBCK1, RBM27, RBM44, REEP5, RFLNA, RGS9, RHBDL1, RHOBTB3, RHOT1, RIMS2, RIPOR3, RMND5A, RNF20, RNF6, RNFT1, RPGRIP1, RPL26L1, RPP38, RSAD1, RSBN1, RSPH4A, RTEL1, RTF1, RTTN, RUNX3, RWDD1, RYR1, RYR2, RYR3, S1PR3, SACK1H, SAFB, SBNO2, SCAF11, SCAI, SCAMP3, SCAMP5, SCARA3, SCFD2, SCIN, SCN11A, SERAC1, SERPINB11, SETD1B, SEZ6L2, SF3B1, SFRP1, SGCE, SGMS1, SH3TC1, SHANK3, SHE, SHISA9, SHOC1, SI, SIGLEC11, SIPA1L2, SIRPB1, SKIC2, SKIC3, SLC12A5, SLC13A4, SLC16A1, SLC19A1, SLC1A3, SLC1A5, SLC23A3, SLC26A4, SLC2A8, SLC2A9, SLC30A3, SLC30A8, SLC35D3, SLC38A10, SLC4A4, SLC52A2, SLC5A1, SLC5A3, SLC5A4, SLC6A17, SLC8A1, SLC9A3, SLFN13, SLIT2, SLIT3, SMARCA2, SMURF1, SNIP1, SNX21, SNX27, SOHLH1, SORBS1, SOS1, SOX14, SPAG16, SPAG17, SPAG8, SPAG9, SPATA31C2, SPCS3, SPEG, SPTA1, SPTAN1, SPTLC3, SRD5A2, SRPK2, SRRM5, SRSF1, SRSF4, ST14, ST8SIA3, STAM, STAT5A, STEAP1, STK11, STK25, STK38, STRN4, STX8, STYXL2, SUGP1, SUGP2, SULF2, SUV39H1, SYCP3, SYNE2, SYNE4, SYNPO2L, TAAR9, TADA3, TAF1, TAF1C, TAF7L, TARM1, TARS2, TAS2R40, TAX1BP1, TBC1D30, TBC1D31, TBXAS1, TCF4, TCHH, TCP1, TECPR1, TENT5C, TES, TET2, TEX47, TFDP1, TFIP11, TGFBR2, TGM3, THSD7A, THSD7B, TIAM1, TIMP1, TLE6, TLR2, TMEM114, TMEM132D, TMEM175, TMEM209, TMOD3, TMX1, TNFRSF14, TNXB, TOM1, TOM1L2, TOMM40L, TOP2A, TOPBP1, TOR4A, TP53, TPGS2, TRAK1, TRAPPC2L, TRDN, TRIM16, TRIM2, TRIM23, TRIM71, TRIM72, TRPM7, TRPM8, TRPV3, TSHZ2, TSN, TSPOAP1, TSPYL2, TSR1, TTC17, TTC31, TTN, U2AF2, U2SURP, UBE2O, UBE3C, UBQLN4, UBTF, UGT1A10, UNC5B, UNC79, UPF2, URB1, USP13, USP14, USP37, USP42, USP47, USP49, USP53, USPL1, VARS2, VDR, VPS13C, VPS26C, VPS41, VSIG4, VWA8, WDFY4, WDR20, WDR33, WDR7, WDR91, WEE1, WIPF2, WNK4, WNT4, WNT9A, XKR3, XKR5, XPNPEP3, XRN2, YY1AP1, ZBTB44, ZBTB7A, ZC3H11D, ZCCHC14, ZDHHC3, ZEB2, ZFC3H1, ZFHX3, ZFP64, ZFPM2, ZIM2, ZMYM4, ZNF217, ZNF223, ZNF282, ZNF292, ZNF302, ZNF316, ZNF35, ZNF365, ZNF398, ZNF423, ZNF425, ZNF516, ZNF644, ZNF672, ZNF687, ZNF737, ZNF768, ZNF775, ZNF835, ZNF836, ZNF843, ZNF865, ZNF98, ZPLD1, ZSCAN26

Column: Table8.XLSX-Table_S8-Unnamed_8
Genes (904): AAK1, ABCA13, ABCA4, ABCA6, ABCA7, ABCB4, ABCC4, ABCC9, ABCG5, ABI3BP, ABLIM2, ACAD10, ACAN, ACBD7, ACHE, ACOT11, ACSS3, ADA2, ADAD2, ADAM21, ADAM28, ADAMTS15, ADAMTS17, ADAMTS19, ADAMTSL3, ADAR, ADARB2, ADGRV1, AFF1, AGAP1, AGO3, AGRN, AGXT, AHCTF1, AIDA, AIFM2, AIM2, AJAP1, AKT1S1, ALB, ALDH1A3, ALG6, ALPK1, ALS2, ALS2CL, ANK1, ANK2, ANKEF1, ANKRD17, ANKRD18B, ANKRD28, ANKRD30A, ANKRD30B, ANKRD40, ANKS4B, AP3S2, APC2, APH1B, APOA5, APOL1, APOL2, ARFGEF1, ARHGAP12, ARHGAP20, ARHGAP21, ARHGAP25, ARHGEF2, ARHGEF38, ARSI, ASAP2, ASH1L, ATM, ATN1, ATOSB, ATP23, ATP5PF, ATP6V0A4, ATP8A1, ATP8B4, ATXN1, ATXN2, B3GALNT2, B3GNT8, BANK1, BASP1, BCAR1, BCHE, BCL2L13, BCL6B, BCL9L, BCOR, BEST3, BEX3, BIRC6, BLOC1S6, BOD1L1, BOK, BRAP, BRD1, BRINP3, BRSK2, BST1, BUD13, BZW2, C14orf180, C16orf86, C16orf89, C16orf95, C1RL, C1orf141, C4A, C4orf54, C6orf132, CACNA1D, CACNA1F, CACNB2, CACTIN, CALCRL, CALN1, CAMSAP1, CAMSAP2, CAPZA1, CASD1, CASP10, CBLN4, CBX8, CC2D1B, CCDC166, CCDC177, CCDC82, CCDC88A, CCDC93, CCER1, CCN3, CD163, CD163L1, CD1D, CD248, CD276, CD4, CD58, CD86, CD93, CDH18, CDK15, CDKN2AIP, CELSR1, CEP104, CEP290, CEP76, CERT1, CFAP263, CFAP61, CFH, CFHR3, CGN, CHAMP1, CHD2, CHD5, CHD7, CHD8, CHL1, CHPF2, CHRNA4, CHRNB4, CHSY1, CIBAR2, CKLF, CLDN15, CLEC1A, CLIC5, CLIP3, CLRN1, CLXN, CNIH3, CNKSR2, CNNM3, CNNM4, CNP, COL14A1, COL1A2, COL3A1, COL6A5, COLEC10, COPS7A, CPLANE1, CPNE1, CPNE5, CPS1, CRIM1, CRIP1, CRYGB, CRYGS, CRYZ, CSGALNACT1, CSRNP2, CTCF, CTR9, CTU1, CUBN, CXXC5, CYLD, CYP26B1, CYP2A7, CYP2J2, CYP4A11, CYP4F11, DACT1, DACT3, DAOA, DCAF4L1, DDX24, DDX31, DDX56, DDX60, DGKB, DGKZ, DHX38, DIAPH1, DIAPH2, DIDO1, DLG3, DMRTC2, DMXL2, DNAH10, DNAH11, DNAH17, DNAH5, DNAH9, DNAJB6, DNM3, DNMT1, DNMT3A, DNMT3B, DOCK10, DOCK5, DOCK8, DPP3, DPPA3, DPYSL2, DRAM2, DSCAML1, DSP, DTL, DTNA, DUOX1, DUS3L, DUSP22, DYNC1I1, DYNC1I2, DYNC2H1, DYRK2, E2F3, E2F5, ECHDC2, EFHB, EFNA5, EGFR, EIF2AK4, EIF3B, EIF4G1, ELAPOR2, EMC4, EMILIN2, EN1, ENGASE, ENPP2, EP300, EP400, EPAS1, EPB42, EPHA4, EPHA8, EPS8L2, ERCC1, ERG, ERICH4, ERMP1, ESM1, ESRRA, ETV4, ETV6, EVI2B, EXOC6, EXOC6B, EYA4, F11, F5, FAAP100, FAM117B, FAM120A, FAM161B, FAM167A, FAM177A1, FAN1, FAT2, FBLN7, FBN3, FBP1, FBXL14, FBXO9, FBXW10, FBXW5, FER1L5, FER1L6, FFAR2, FGF10, FGF23, FHIP1A, FIRRM, FLNC, FMN2, FOS, FOXJ2, FOXP2, FREM2, FRMD4A, FSIP2, FUBP1, FUT1, FXN, G3BP2, G6PD, GABRA2, GALNT10, GALNT17, GALNTL6, GARIN1A, GART, GBA3, GBP2, GBX1, GGN, GID8, GJD2, GLB1, GLE1, GLI3, GNAS, GNL1, GNPTG, GOLGA2, GPATCH1, GPLD1, GPR25, GPX2, GRIA3, GRIP1, GTF3C2, GZMA, H4C4, HACL2, HASPIN, HDAC9, HDGFL2, HEATR5B, HEPACAM, HHIPL2, HMGCR, HMGN1, HOOK3, HOXD3, HTR5A, HUWE1, IARS1, IFNGR1, IFT54, IFT70A, IL17RB, IL6, ILRUN, INSIG2, IPO7, IRGC, IRS2, IRX2, ITCH, ITGA4, ITGB2, ITSN2, IZUMO1R, JAML, JPH2, KAT8, KCNA1, KCND2, KCNH8, KCNK5, KCNQ3, KCNS3, KCTD15, KCTD20, KEAP1, KEL, KIAA2012, KICS2, KIF11, KIFAP3, KLHDC10, KLK5, KLRF1, KMT2A, KMT2D, KPNA5, KPRP, KRI1, KRT85, KRTAP13-4, KTN1, L1CAM, L3MBTL1, LAMA5, LAMB4, LAMP2, LARGE1, LARS1, LARS2, LBR, LCOR, LDLRAP1, LIM2, LIMD1, LINGO3, LIPM, LMAN1, LMBR1, LMLN, LMO7, LMOD2, LONP2, LPGAT1, LRBA, LRFN3, LRFN4, LRIG3, LRIT2, LRP1, LRP1B, LRP2, LRP5, LRP8, LRRC2, LRRC3B, LRRC41, LRRC7, LRTM3, LTBP2, LY75, LY9, LYN, MACROD2, MAF, MAGEA3, MAGEB17, MAN2A1, MAP2K2, MAP3K19, MAP3K20, MAP3K3, MAP7, MAPK8IP2, MBD5, MCCC2, MCHR2, MCM8, MDH1B, MED1, MED12, MED20, MEGF8, MEP1A, METTL2B, MEX3B, MFSD11, MGA, MGAT5B, MICAL1, MICAL3, MICALL2, MIDN, MMP25, MMP7, MMUT, MORN1, MOV10L1, MRS2, MS4A1, MS4A15, MSR1, MTIF2, MTO1, MUC12, MUC16, MUC6, MYBL2, MYCBPAP, MYH3, MYLK3, MYO19, MYO1F, MYO5A, MYOF, NAIP, NARS2, NBEAL1, NCOA3, NCOA5, NDUFA9, NEFM, NEURL1, NEURL1B, NF1, NFATC1, NKX2-4, NNMT, NOM1, NOS1, NOTCH4, NPHP4, NPM1, NRDE2, NRP2, NRTN, NRXN2, NRXN3, NSL1, NSMF, NTN5, NUBP2, NUDCD3, NUP98, NXPH4, NYAP2, OBSCN, OGFRL1, OLIG3, OR10G8, OR10S1, OR13C4, OR1E1, OR2T3, OR4E2, OR51A4, OR5AC2, OR6F1, OR6K2, OR6V1, OS9, PABIR3, PAFAH1B2, PAK1, PAK4, PALM, PALM3, PAOX, PARD6B, PARP1, PARP6, PAX3, PC, PCSK1N, PDIA4, PDXDC1, PEAK1, PEG3, PGBD4, PHF23, PHF8, PHLDB2, PHLPP2, PHOSPHO1, PIEZO2, PIK3C2G, PIK3CA, PIK3CG, PKD1L1, PKD1L2, PKD2L1, PKP3, PLA2G7, PLAG1, PLCG2, PLCZ1, PLD2, PLEKHA8, PMEPA1, POLN, POLR1F, POLR2B, POM121L12, POT1, POU2F1, POU3F2, PPA2, PPAN, PPARA, PPFIA3, PPM1A, PPM1G, PPP1R11, PPP1R26, PPP2R3A, PRAMEF17, PRDM11, PREP, PRIM1, PRKCE, PRKCI, PRKD2, PRPF8, PRR23B, PRRC2A, PRUNE2, PSG1, PSMD3, PTBP3, PTEN, PTHLH, PTPN1, PTPRC, PTPRS, PTPRZ1, PXDN, QKI, RAB40C, RAC2, RAG2, RANBP2, RAPGEF6, RAPGEFL1, RASA1, RASA4B, RASGEF1A, RASGRF2, RBCK1, RBM27, RBM44, REEP5, RGS9, RHBDL1, RHOBTB3, RHOT1, RIMS2, RIPOR3, RMND5A, RNF20, RNF6, RNFT1, RPGRIP1, RPL26L1, RPP38, RSAD1, RSBN1, RSPH4A, RTEL1, RTF1, RTTN, RUNX3, RWDD1, RYR1, RYR2, RYR3, S1PR3, SACK1H, SAFB, SBNO2, SCAF11, SCAI, SCAMP3, SCAMP5, SCARA3, SCFD2, SCIN, SCN11A, SERAC1, SERPINB11, SETD1B, SEZ6L2, SF3B1, SFRP1, SGCE, SGMS1, SH3TC1, SHANK3, SHE, SHISA9, SHOC1, SI, SIGLEC11, SIPA1L2, SIRPB1, SKIC2, SKIC3, SLC12A5, SLC13A4, SLC16A1, SLC19A1, SLC1A3, SLC1A5, SLC23A3, SLC26A4, SLC2A8, SLC2A9, SLC30A3, SLC30A8, SLC35D3, SLC38A10, SLC4A4, SLC52A2, SLC5A1, SLC5A3, SLC5A4, SLC6A17, SLC8A1, SLC9A3, SLFN13, SLIT2, SLIT3, SMARCA2, SMURF1, SNIP1, SNX21, SNX27, SOHLH1, SORBS1, SOS1, SOX14, SPAG16, SPAG17, SPAG8, SPAG9, SPATA31C2, SPCS3, SPEG, SPTA1, SPTAN1, SPTLC3, SRD5A2, SRPK2, SRRM5, SRSF1, SRSF4, ST14, ST8SIA3, STAM, STAT5A, STEAP1, STK11, STK25, STK38, STRN4, STX8, STYXL2, SUGP1, SUGP2, SULF2, SUV39H1, SYCP3, SYNE2, SYNE4, SYNPO2L, TAAR9, TADA3, TAF1, TAF1C, TAF7L, TARM1, TARS2, TAS2R40, TAX1BP1, TBC1D30, TBC1D31, TBXAS1, TCF4, TCHH, TCP1, TECPR1, TENT5C, TES, TET2, TEX47, TFDP1, TFIP11, TGFBR2, TGM3, THSD7A, THSD7B, TIAM1, TIMP1, TLE6, TLR2, TMEM114, TMEM132D, TMEM175, TMEM209, TMOD3, TMX1, TNFRSF14, TNXB, TOM1, TOM1L2, TOMM40L, TOP2A, TOPBP1, TOR4A, TP53, TPGS2, TRAK1, TRAPPC2L, TRDN, TRIM16, TRIM2, TRIM23, TRIM71, TRIM72, TRPM7, TRPM8, TRPV3, TSHZ2, TSN, TSPOAP1, TSPYL2, TSR1, TTC17, TTC31, TTN, U2AF2, U2SURP, UBE2O, UBE3C, UBQLN4, UBTF, UGT1A10, UNC5B, UNC79, UPF2, URB1, USP13, USP14, USP37, USP42, USP47, USP49, USP53, USPL1, VARS2, VDR, VPS13C, VPS26C, VPS41, VSIG4, VWA8, WDFY4, WDR20, WDR33, WDR7, WDR91, WEE1, WIPF2, WNK4, WNT4, WNT9A, XKR3, XKR5, XPNPEP3, XRN2, YY1AP1, ZBTB44, ZBTB7A, ZC3H11D, ZCCHC14, ZDHHC3, ZEB2, ZFC3H1, ZFHX3, ZFP64, ZFPM2, ZIM2, ZMYM4, ZNF217, ZNF223, ZNF282, ZNF292, ZNF302, ZNF316, ZNF35, ZNF365, ZNF398, ZNF423, ZNF425, ZNF516, ZNF644, ZNF672, ZNF687, ZNF737, ZNF768, ZNF775, ZNF835, ZNF836, ZNF843, ZNF865, ZNF98, ZPLD1, ZSCAN26
